Paper: PMC11868562 (part 2 of 4)
Gene lists read by software from the paper's tables and supplementary files (Rummagene). Names were converted to human gene symbols, whatever the organism studied; row order is not kept.

Column: 41540_2025_498_MOESM2_ESM.xlsx-CD-Gene_symbol
Genes (992): GAREM1 PLXDC2 SENP6 PDE4DIP DDX39A RASSF5 DPY19L2 TRPC1 EPPK1 FRMD6 DOHH PLCB4 IL18BP PPID SUSD5 ARHGAP42 TNFRSF10A SOCS6 RBMS3 SESTD1 WEE1 UPP1 RASGRP2 SGPP1 EFHD2 KLF3 COL3A1 MINDY2 ARHGDIB PTPN7 MUC15 CDKN2B VGLL3 LAMP3 SLA2 RAB23 LACC1 SELP FAXDC2 SH2D1A LVRN CCL17 SPAG16 BHLHE41 ENPP1 ZNF532 AP1AR DACH1 ETNK1 RELB WNT2B EHD1 SNCA MFSD12 CEP57 OMD SSBP2 SERPINB4 KDM6A CCL26 THAP10 EMD CD34 CCL13 OSR1 WDFY3 ALDH5A1 NAP1L3 GXYLT2 PPP1R16B GPR34 DYNC2LI1 ASPN PAX3 ARID5A PRLR CEP126 NMNAT3 PHB1 FPGT SGCD ALDH1A1 HSDL2 MCOLN3 NHLRC2 KCNT2 TMEM100 UST DDX6 LAMP2 TMEM47 SELPLG MFAP3L VEZT USP53 TNFRSF1B CC2D2A FAABTP SLITRK6 CLIC5 PDIA4 FAM13C MIER3 AVPR1A PSD3 ATP1A2 BAX TBC1D12 N4BP2L2 EDIL3 GPLD1 RIPOR2 PRKCQ KLHL24 ICAM3 AFAP1L1 MUC7 FOXP2 ARGLU1 MAP4K3 THY1 CISH NFATC2IP CHRDL1 ZNF273 SLAMF1 DPP3 KLF16 SLC2A3 CIMAP1B FGFR1 DNAJB4 OXR1 RGS13 TMEM237 FCMR CTSK GOPC RSBN1L GAS1 THRB SERPINE2 CMBL SDF2L1 TMEM64 GLCCI1 CDS1 PMM2 DPP4 GPALPP1 SELL EDN1 EIF3B MITF DOCK4 ASAP2 IL32 ZBTB20 JAML NDFIP1 AIDA TM4SF18 ACTR2 HCK TIA1 CLASP2 LYVE1 LNX1 IRS1 SMIM14 TPRG1 RAC2 SLA PNISR TRIQK LMO3 AKT3 IRF1 LRRFIP2 RUNX3 RHOH SOX5 SERPINI1 PLSCR4 CLSTN2 NOP16 CD52 SGCB SELE PCSK5 CRISPLD1 ITM2A SCARB2 PRICKLE1 SUCNR1 ITK ARMCX1 HNMT EPHX1 EML4 GPRASP1 CD28 RNF213 VASP HMCN1 AADACL2 SYNCRIP CD3G DMAC1 ZBTB44 CAP2 CSF2RA SRA1 PPM1A CTHRC1 FUS ITGB5 FBXO3 LILRB2 ASGR2 CLEC10A C8orf88 GPNMB RPL27A PEG3 ARRDC3 GSTM3 ARPC1B KLHL8 ZEB2 MMP9 IL10RA PRIMA1 AP2A1 STS SCO2 PRELP NTN4 TXN PTPRCAP SAP30L MMRN1 ARAP1 RPGRIP1L ZNF260 CCL22 SERINC1 ITGBL1 ABCC9 GAB1 CD247 TCF7L2 PAPPA SORBS2 SOCS3 CPED1 H2AC6 RSF1 RPL38 RYR3 S1PR3 ACADL SOD2 PTAFR SPATA18 MAMDC2 DCUN1D4 BCHE GRAMD2B RGS22 PARD3B CPEB1 UBL3 BAG2 CCDC146 SEMA3C GLT8D2 MIA3 TMC8 PCDHB4 ANGPTL4 RAPGEF4 TCEAL8 ACAP1 PID1 COL1A1 EVC ETV1 MCOLN2 FIBIN APOL6 LDLRAD4 USP46 PIK3R5 SH3D19 HECTD2 NEBL IGIP LRRK2 GABPA TLR5 LUM SLC44A1 KLHL13 DYNC2H1 ABCG1 COL12A1 G2E3 IL2RG PLAC8 MAPT H2AJ TMEM255A MRTO4 CREBRF WARS2 HINT3 ESYT3 STEAP4 ALDH6A1 IL20RA CCR6 RB1CC1 F8 ZMAT1 PCSK7 MOSPD2 C14orf132 OSMR TCOF1 PHYH PDAP1 PIGK SLIT3 VIT RASSF8 SLC12A8 SLC46A2 UAP1 NEXN AGO4 PEX6 GPX2 SGCG DCN RERGL TRABD2A PTPN14 MTCL1 TFPI CYFIP2 C18orf54 SIRT1 SASH1 SIKE1 NR3C1 MT1M RGMB PNP GJC1 SUGT1 HIVEP3 PCDHB14 NAV3 LDB2 NR2F2 EPHA3 CD2 ZEB1 TCEAL9 COL6A6 PGRMC2 SMARCA1 NIPSNAP3A ARHGAP5 SPOCK2 SPIN3 FBXO32 MICU3 ZNF677 STMN2 TSPAN12 STOX2 MMP12 DOCK9 ZNF704 MPDZ KIF21A AJM1 CCNG2 ARL6 MEIS1 LTK CLEC4G MIDN CYBC1 S100A7 COG6 PARP12 CPE UBE2I CACHD1 PDS5B CHST7 CLMN SEZ6L2 HACE1 HOXC10 EPOP ZBED8 ZNF117 RNASE4 LCORL SPAG1 NNMT HIBADH COLEC12 MAN1A1 PIK3CD SLC25A46 CLDN8 PBX1 TOGARAM1 PTPRG ITGAX TIMP2 MANEA TMEM170B IRF2BP2 PITPNM3 MINPP1 CDC14B EN1 PCYOX1 IDE ATP8B1 CD274 ANGPT1 IL4I1 PLEKHH2 HSPA4L CNTN3 TYMP KCTD3 SRGAP2C DPY19L4 ARID4A SPRR2G RUNDC3B TAP2 IFI35 SPRY1 GZMM RGS5 CHPT1 RAB15 DTWD1 FKBP7 DNAJB14 PKD1L2 CIITA LTB TNFRSF11B KRCC1 PXK TENM1 TMC6 ITGB7 MAP3K14 LLPH ACTA2 LGR4 APOL2 RNF128 ECRG4 LCE3D C1QTNF7 DIXDC1 ACSL4 SMAD4 CALR JAK3 DSC1 AQP9 SIM1 KCNE3 SNX13 LCE1B ADAMTS8 EXPH5 BHMT2 CHMP4C TBC1D8B SWAP70 TSPYL4 FAM174A LONRF1 CDON CORO1A SRM CH25H TOMM40 CCL18 FPR1 AKAP19 SLC29A1 CORIN ADD3 TUB CD48 GNLY QPCT SELENOP LYPLAL1 IL18RAP SEC16B EPB41L5 MCM4 SCN3A RERG NICOL1 EFHD1 GUCY1A1 NME1 IGF1 VIPR1 CCN4 DCPH1 HBB TNC ENO1 TTC14 ZBTB10 EMX2 NCK1 KRT16 RHOJ COL13A1 ICAM1 DCLK1 MATR3 PGAP1 B2M IL6 COL27A1 FAM13A MMP16 TBX3 NOSTRIN RNF39 PANK1 ADH1B CD83 TIMP3 SLC2A13 NOP2 SPN ANGPTL1 MYL10 ZBTB41 RHOQ ARFGEF3 LILRA4 XG COL21A1 CEP44 CDC42SE2 PTGFR ZNF627 GPRIN3 SCEL KANSL1L ABCA6 CDKN1A ZFP28 NAB1 GNG11 CLSTN3 VMP1 MAP2K7 CNTN1 SLC20A1 PLA2R1 ESRRG CDH19 TAFA5 LNPK EEA1 TTC33 GMFG RAN SLC22A15 ADGRE5 MS4A2 TMEFF2 CNKSR2 NEGR1 SCML4 TBC1D10C SLC17A7 ZNF658 DEPTOR FBXO8 MSANTD4 SNX21 FEZ1 TNFSF8 PRSS22 CDO1 KDSR TSEN54 HOXB3 GRAMD1C MYO6 ID4 NID1 UFL1 STK4 DCBLD2 ZNF518A PIK3CA CLN5 GFRA1 ACAP2 GULP1 ABCA9 MSRB3 SLC40A1 IL4R FGF2 CHI3L2 GHR ANKRD50 PAWR CAVIN2 ANKRD46 RNASE7 SPTLC3 GNAI1 KDM5A ITSN1 GAN OSM PLA2G3 PHKB JUNB ARHGAP6 HDAC9 CCR7 TRMT1L RAB33B SMAD9 CHD9 ZC2HC1A PCDHB16 LCK LRP6 FUOM EPDR1 TCF7 AXIN2 C5orf46 GRIA2 DIP2C PSMB10 NPY1R ZNF644 GZMB SNX18 TRUB2 CREBZF IL7R ZNF706 SCN7A RHOF CNTN4 RNF145 CLDN1 NCOA2 FGD4 ADGRL2 IFT80 PAPLN TIMP1 LRRC2 CCR1 ARHGAP45 ANKRD6 DYNC1I2 ARL4C BKGD ARMCX2 FBXL4 LYRM7 CDKN1C TMEM106B DKK2 SMPDL3A EREG PKM CSRNP3 TIGAR PAQR3 SHPRH ZNRF3 RHOBTB3 TXNDC16 GALNT12 RPL31 CD3D TGFBR3 MYH10 PROX1 SFRP2 CD6 IKZF5 PLAUR SLC2A6 SERTM1 RECK ST13 ALOX15 CCL19 PELI2 FAP PRSS12 RGS16 IL27RA GLRB IL37 CYP11B2 ACADSB MT2A PDCD4 SAXO6 CD53 ZNF148 RGS1 CCDC126 BIRC3 S100A9 FAM149A GKAP1 FSTL1 DNAJC7 STAT1 ADAM19 AP3D1 MEIS2 FLG2 PLAU OSBPL1A LRRN1 EPG5 HSD17B11 PPIL1 SPRY2 WASF3 SERPINB3 NAPEPLD IRX5 ZAP70 RORA EFCAB7 APPBP2 GPATCH4 CTSC IKZF3 HMGN5 CXCR4 IRS2 EMCN KLHDC1 HSPD1 HPGD RASGRP1 FST ARHGAP25 FAT4 CERT1 SECTM1 EXOC5 CORO2B PTGER3 FNBP1L BBS7 EPCAM TSPAN7 STXBP6 MAPRE3 YME1L1 GEM CYBRD1 ECM2 TUBB6 MIB1 PASK PANX1 AGAP1 CHMP4B ANKRD29 SLC22A3 KITLG SAMHD1 TCEAL7 SFXN1 CYP3A5 GPR171 UCP2 PARP9 NCKAP1L PLEKHA5 CWF19L2 CYP4V2 ARHGEF12 GIPC2 SEC22B SCAI FIGN JMY BCAP29 C1orf162 LRFN5 PIP4P2 ASPH VPS41 ISG20 PTER PRRX1 CHL1 WARS1 SLC25A27 MYO1G IL2RA SLC35F5 ACSS3 GATA6 ALYREF TRABD POF1B MFAP5 NUP210 PITPNC1 PLP1 PLSCR1 ARHGAP9 PXYLP1 RASAL3 TNFSF14 IGFBP5 APBB2 FRZB PAK3 CYP2U1 BRWD1 LRP8 ETS1 PLEKHM3 TUBE1 SHOX2 PRPS1 ST14 MGP CYTIP SLC7A5 YIPF5 TCAIM KCNK2 BOC BTC FERMT3 IKZF1 SLITRK4 OGN SRGN BATF3 GLMP NBEA SRGAP2 CCL21 UBQLN2 CP ZC3H7B LCP1 ARPC5L S100A8 MACROD2 FAM171B HEPH ZNF320 CHML CYP39A1 COL4A4 TRIM2 CCL2 FMO5 ZDHHC2 PTPRC MYO5B SECISBP2L TNFRSF12A PI3 IRAK3 SSPN EME1 TGM2 GALNT6 RPL14 BMAL2 PTPN21 PLA2G2A HOXA10 ARHGAP30 KPNA5 ASAH1 GPAM SAMSN1 AKNA ARHGAP12 P2RY8 SLC18A2 ENPP5 TCF3 ZBED11 EXTL2 ZNF101 CPQ ANTXR1 SOX4 KRT6A IL12RB1 FGD2 MUC1 BAZ2B ULK2 CHP2 ZFPM2 SH3BGRL2 NR4A3 SREK1IP1 UBALD2 FLG SLC35A3 MAGI2 KLHL20 PSMB4 PIK3C2G SNX16 CD80 UQCC3 RPS6KA1 ZNF711 SASH3 PDZD2 PRKG2 FRK THEMIS2 IGFLR1 ACSL5 ZNF521 FRAS1 CD5 CCDC137 COTL1 WNT16 HEATR5A STAT4 SNX20 CD300A SENP7 RASSF6 SLC17A5 ASPA FAM162B CDKL5 SPART KIZ IL17RD RAB11FIP2 NCOR2 LMNB1 ADAM8 KAT6B LRIG3 RPS11 GFUS SLAIN2 TAP1 PRTFDC1 LARP6 DSEL HOPX

Column: 41540_2025_498_MOESM2_ESM.xlsx-HS-IDs
Genes (628): SORBS2 STUM ADAM19 PER1 HAS3 THEMIS2 LMO4 PPP1R1A FPR3 IL17D LRRC39 SALL1 ARID1B DSC2 SERPINB3 C1QTNF7 JAML PDZD2 PPP1R1B GALNT15 LCN2 COL5A1 GPR68 SYNPO2 SYNM CXCL2 CCR1 CRTAM DKK2 CA3 TNNT2 CCR5 NTRK2 ALKAL2 CLEC3B NALCN UGT1A6 CCDC102B KLK13 CDC25B ARHGAP9 SOX7 RBP4 ARHGEF26 IKBIP HPSE PROM1 CFH SNTB1 LGR5 CPE CHN1 AGR3 ZNF711 CDH11 PLIN1 GPCPD1 AFF3 KRT6B SP8 CHRNA9 LIFR TXNDC9 SLC2A3 CIDEC BCLAF1 TMEFF1 ADIPOQ COL28A1 CD69 SAMD9L SMARCB1 TMEM176B CCL18 NR3C2 THEMIS HRH1 GRB14 ANGPT2 ATP1A2 SUSD2 AQP5 CCL2 SOWAHA HBEGF CNTNAP3 SEMA3E CLEC7A TRAM1L1 PARP9 KRT77 MBP FCGR1A SLIT3 ADRB1 TDO2 KY C3AR1 CYP1A2 GSTM5 ANKFN1 CLEC4E SEZ6L PECAM1 ARSF MYOC TIGD7 FAM3B CEMIP MMRN1 MYH11 CXCL10 INSM1 SCARA5 MMP19 TFEC RGS4 ISG20 RAI2 CSRP2 MCTP1 PADI2 TIFAB KYNU GPR4 SERPINA1 CTNNBIP1 ARFGEF3 SNCA EPHB1 HSD11B1 MZB1 FREM2 CKS2 CTSB ADAMTS12 C9orf152 CD48 IFI27 TNFRSF17 GPR171 CXCR6 CALCRL PTPN22 FOXE1 CD274 P2RY8 TCIM SPINK1 GALNT12 NOX1 LILRB2 KRT6A NETO2 SPTAN1 GJB2 ASPA PCDH20 DERL3 NAP1L2 USP46 GOSR2 AKR1B10 ADCY2 PRR4 S100A12 FOXF1 BEND6 PLEKHA6 EGFL6 CRABP1 ADAM28 CHP2 RAC2 PPARGC1A TPH1 APOBEC3A MSMB KLB TENT5C SERPINA12 TARP PRR15L IL21R IRS4 TMEM255A ADRA1A WNT5A FCRL5 KRT33A CFB SLAMF6 RDH16 TSPAN8 FABP4 PRND ESRRG MPZL2 P2RY10 FOXQ1 APOL1 SIM1 CTSL SCIN S100A8 LVRN ACTG2 EVI2A IGSF10 ATP6V0A4 PDXK TMPRSS4 ETS1 GPR15LG COBL VSNL1 PRG4 SRCIN1 RAB31 LILRB1 TNIP3 IL13RA1 CD27 KCNJ15 NOVA1 HS3ST6 NR4A3 CYYR1 RHPN2 FPR1 SGCG LEP SAPCD1 IL7R PDK4 MID2 SPRR1B CYP39A1 RAB3B TRAT1 PLCB4 FOXA1 NIBAN3 PXDN ATP13A5 SCN7A COL4A4 SULF1 ADAMDEC1 BEX2 CIITA KMO NTRK3 GDF10 CD3E ATP12A ITGAX FRZB CHM UBE2D1 CSMD2 CD3D SYTL5 ANKRD36C TMEM176A SLC6A1 CA6 OAS1 CDH19 ID4 TSNAX KIF2A FLRT2 RIPOR3 SAMSN1 LIPG IL37 ARL5B SOX6 CFD SCGB2A1 TNC ADAM12 PRKCQ CH25H PLAUR TAC1 SERPINE1 FMO1 FKBP11 CES4A CD180 IGL C12orf75 BCL2A1 COMP KCNK5 LCE3D NRXN1 POU6F1 PCSK1 POU3F3 TMEM178A NPL TNMD TMEM213 NANOG H3-3B LOXL2 KLHL5 PLAU FOSL1 STEAP4 LMO3 SVEP1 CHRM3 SLC14A1 JAK3 KRT73 GPR65 CXCL14 CGNL1 PNPLA3 PIP RGS1 GZMB CD79A CXCR4 PLN FGR ZBTB16 CALHM6 CP L3MBTL4 NRP2 NPY1R LDB3 LY86 TFAP2B ST8SIA4 GPLD1 MMP9 SRGN DNER CD2 IL1B EN1 MOXD1 COTL1 IGFBP5 DEFB4A NAMPT LCK SPRR2B SYNE1 EPB41L4B ETV7 FMO3 OASL RALGPS2 BCL3 STXBP6 G0S2 PRIMA1 HLF PCP4 LTF ASPN DKK1 DHRS9 COL5A2 TMEM132C PLAC8 COL14A1 ENPP5 MMP1 KRT19 APOBEC3G PRKAA2 KLRB1 HBB RRM2 IDO1 COL1A1 PTPN3 GZMK KLHL6 SORBS1 FHL1 HS3ST3B1 CYBB FNDC3B GABRP ZIC1 PATJ EHF CFAP251 TBX5 TMC5 CA2 BTC CARHSP1 SCGB1D2 C1QB CYP7B1 ADGRL3 STEAP1 ADH1B ADCYAP1 LRG1 AREG LYN ERBB4 KBTBD8 TIGAR ZNF638 SLITRK4 ITGAL FAT3 SPCS3 PRSS27 THY1 NLGN4X ACADL NOX4 GPR183 IL32 CASQ2 CCL20 COL4A1 CARD6 APOL6 IL2RG S100A9 WDR72 MS4A7 TNFSF10 POU2AF1 NABP1 CD86 THRSP DYNC1I1 C7 NPR2 CCR2 DCD SPX SHANK2 FYB1 RGS18 ADAM22 C1QTNF6 SLC12A2 RHOH PROX1 PCOLCE2 PTPN2 LYZ AIM2 FABP7 SNX20 GYG2 CSF2RB TLR7 PCDH17 SAMD3 PLLP MPZ MPHOSPH9 GLUL XG CAB39L HMGCS2 LGALS3BP IL4R PAMR1 IRS2 SLC16A3 SELE IL12RB1 SOCS3 TMEM156 PTPRC NCR3LG1 ITGBL1 ECRG4 HIF3A SUN1 EFHD1 C5orf46 KRT31 LRRN4CL KRT18 DSG3 CD24 PLA2G2A WIF1 EPSTI1 AURKA NRXN3 CTSC CPXM1 SCD5 LY96 ACSBG1 SACK1A TAF7L RERGL C1orf21 PLEK ELAPOR1 INSYN1 FGFBP2 PCP4L1 CXCL1 PRSS23 SLAMF8 CEP19 AGTR1 MUCL1 ITGA4 SERPINB4 PDPN GUCY1A1 NEGR1 SNX10 APELA IL36G PLXDC1 APOD ROPN1 TMPRSS11D IRF1 CLDN23 FAM110C EAF2 NOS1 SLC1A6 GPC4 SPRR3 PIM2 MYH14 SNRPN SERPINB13 SCGB2A2 SPRR2G POLR3G RORC CHST11 LPL RPRML CIART RIT1 BCHE PGR IL6 MME GPX2 TREM1 CTLA4 FBN2 NOCT SIT1 CYP2J2 CD300LG MACROD2 NCOA7 SOD2 SAMD9 FMO2 GZMA OAS2 CHRDL1 TCN1 SASH3 SLC60A1 BIRC3 ENTREP1 SLAMF7 TGM2 PI3 SELL CLDN10 GSN NID2 CNKSR2 IGFBP6 KCNA6 HS3ST3A1 ROPN1B C2 ERO1A SCUBE3 CDH10 CD28 CD53 EGF SEC24A VMP1 CHI3L2 LAPTM5 CCL8 ADAMTS2 EEF2K BTBD16 CXCL6 RAB27A CST7 SPRR1A GFRA1 MMP12 MFAP5 CLDN8 CCL5 TNNI2 MMP3 KRT16 UPP1 CXCL9 S100A7 CTSS RTP4 IL24 RUBCNL AHNAK S100A7A PHYHIP SEL1L3

Column: 41540_2025_498_MOESM2_ESM.xlsx-ICD-Gene_symbol
Genes (47): FCHSD1 H2AX PTTG1 GAS7 CENPF ARHGAP33 DLG5 UBE2C ASPM HMOX1 SEC14L3 DNAH6 CCSER2 APOBEC3B CDC20 TROAP TPX2 BIRC5 CDKN3 CDC34 RNF31 GBA2 TUBG2 LRP4 RIMS3 DDR2 ATG9B PAOX USP2 CKAP5 ARMCX2 TMC5 NUSAP1 MYH11 MKI67 SPC25 PLAAT2 TK1 PLK3 KIFC1 KCTD11 FRMPD1 BNIP3L ZWINT CEMP1 SPIRE1 C1QTNF3

Column: 41540_2025_498_MOESM2_ESM.xlsx-ER-Gene_symbol
Genes (1157): SLC2A12 WNT11 USP2 ADAM19 ADGRL3 ABCA13 SEMA6D CXCL13 CEACAM5 SFMBT2 TNNT1 PIPOX MET POSTN SCD ARHGEF28 ACSS2 SCGB2A2 CHRNA9 SRGN CHCHD10 PPARG KRT25 RBM24 TNFRSF1B HAO2 ENC1 KRT71 TULP3 CAVIN1 TRAF3IP3 DDHD1 EMP1 PDZK1 BTBD16 ACTA1 ACKR3 MYL2 CD2 PRKCQ WNT7B AREG WEE1 NMU PNLDC1 CNGA1 SLC38A1 ANG MGST1 PLA2G2A GPX8 CSTB PAK6 ZNF658 CHRNA3 PGBD5 S100A9 AGR2 SLCO4C1 TRHDE ACSL1 CDH12 RRAD IL1B DIO2 CLDN10 OLFM4 NR2E1 RABGAP1L ZFAND5 CNN1 TLCD4 FOXG1 CD1B ITPRID2 HUNK GDPD2 DUSP4 KDELR3 NSG1 KRT77 CEBPD SERPINB2 CFAP300 DIRAS3 LEP EBP GALK2 TACC2 UCP2 SPINK7 ABCD3 LUM MFSD2A RGS18 LY9 ADA2 SLC25A35 ACSL3 SLC6A14 SERPINB7 CRAT XG ME1 ZC3H12D SCARA5 ITPR2 NHLH2 FUT3 THRSP PURA ATP12A OGN MERTK LCN2 PDK3 CYBA SPRR1A TRIM22 MMP7 MUC1 HOXC6 CAMK2B FBXW7 TRAM2 CRHBP C1orf122 GPR18 CENPU SERPINA12 CIDEA NYNRIN FNIP2 PRSS27 ECH1 TMED5 CXCL9 DCLK1 MLLT10 AHRR BCAT2 LPXN HMOX1 KLK10 SYN2 HEATR4 DNMBP MC5R GPRC5A SOBP PTPN20 DSC2 ABCA4 UBN2 HSPA2 PHYHIP SLAMF8 CCL20 HSD11B1 C8orf88 RORA PTGDS IFITM1 PYHIN1 SLC40A1 TENT5B OSBPL6 GBP1 CCN5 PI3 PPP2R3A TCERG1L ZNF91 PNPLA3 ASB5 ABCC4 BCL11B RHPN2 MRAP MFAP5 LSAMP SNCA TENT5C GK CORO1A CST7 CAMSAP3 BZW1 MOGAT2 KLHL41 RHOB FOXC1 MS4A1 CAP2 CTH SOX9 RAB2A SPP1 NPY1R CXCL14 SC5D SLC27A6 NANOS1 CCL5 PLA2G7 PON3 CUX2 SLC1A2 WNT2 UNC5B PDE6A NQO1 OTOGL CYP39A1 MYL11 PRR9 PTPRC CSRNP3 WNT4 ACADVL JAKMIP2 CHST11 KBTBD11 GSTM3 INSIG1 LCP1 GATD3 HOXA5 TAC1 CUX1 SPINK1 FABP6 ARHGAP28 GPR171 APMAP CYB5A TP53INP2 CAMK2N1 SOAT1 CEACAM6 CARD18 SIPA1L2 PKIA CACNB4 NCR3LG1 KRT6B SLC26A3 PAK3 PLXNA2 PTGS2 KYNU ASPH ANGPTL1 PGD ASAP2 ADRB1 CSF2RB SMPX CLDN8 MLIP CMPK2 CD52 LAMTOR4 IDO1 MECR MSRB1 GUCY2C KRT19 ALDH1L2 PPM1H MLXIP TMEM97 FGFR2 GNAI1 FOXP2 OGFOD1 ARHGEF12 RDH11 HOXC4 PC PPARGC1B PCOLCE2 PEX11A KIF13A RAC2 DHRS9 IL15 TF TOM1L2 PDGFC CXCR6 SLC41A1 UBR4 CIMAP1C CYP4F8 SLCO2B1 FOXE1 ALDH1A1 PXMP2 CDON FGFR3 CD27 DNAH8 ZNF254 CGA GALNT16 GZMA SCML4 PDXK FITM2 XK FDPS FDCSP OTUB2 ABHD5 SGPP2 PLAAT4 TLR8 LRP8 PKLR IL37 STXBP5 SRXN1 CD200R1 GFRA1 MBNL1 IRAK3 LNX1 FH RAB30 IL13RA1 PITPNM3 GSR ELOVL3 CRISPLD1 RIMBP2 NUAK1 GK5 PPM1K POU3F3 GAL ZDHHC2 ASPA ZNF440 DPP6 GSTA1 TNFRSF17 SGK2 TCHH CDHR1 S100A7A KDM5A FYB1 GCLM HSD17B2 AQP4 HOXB7 TGFBI SACK1A HES5 OASL OMD SPRR4 KCTD4 SERPINB9 KPLCE ZNF471 CTSC PMVK HOPX SYT17 CSRP2 ZNF230 EXPH5 VEPH1 CD3G ACTN2 CXCR4 CILP SRPX2 PDGFA VNN1 MELTF ZNF677 APOC1 ACSL5 SERPINA1 SERTM1 SFTPD SLC44A3 GOLGA8A CEACAM7 TPPP3 CHL1 WNT5A MS4A6A TMC5 CEACAM1 KLHDC7B GJB2 CA6 SLC25A33 PEG3 PLIN5 CKB LGALSL HSD3B1 CRACD RBM47 KRT74 CKM GK3 S100A8 TRIM55 WFDC12 ITPRIPL2 ZC2HC1B EDN1 FBN1 GPT2 XDH PXMP4 THBD NQO2 TAGLN3 ZNF57 TST SDCCAG8 SELE GPSM2 ACP6 SCIN CD55 ADH6 HS3ST3A1 MMP1 KANSL1L OAS1 EPPK1 ADTRP DOK4 PIK3R3 HPSE UPK1A TMEFF2 EML6 AGTR1 FADS2 TMEM165 SRD5A1 EPHB1 MYRFL AWAT1 GLDC COL6A5 PPP1R14C APOBEC3G DHRS2 FABP7 GRHL1 TBC1D8B MB GALNT12 CD247 BTC MEF2A KRTAP7-1 IL27RA IL10RA TMEM213 DGAT2 GPD1 NEXMIF UPB1 CNDP2 MPP7 TRIL ATP2A3 KCNMB4 BCL2L10 DAPK2 RGS1 REEP6 TRIM7 NPTX1 TTN MXRA5 PGCKA1 HLCS ACAD8 SCRG1 NRAP MOCOS ID4 PDHA1 CXCL11 ANK3 AHNAK2 WFDC3 MCC C19orf33 HOXA7 UBE2QL1 RAB23 NRP2 ZNF706 UBE2S SLC43A2 H2BC12L SPRR2G PLAAT1 FAR2 CYP27A1 CMTM8 COL5A1 CYP2J2 PTPN22 TMC8 MATN4 GIPC2 XIRP2 SGSM1 VCAM1 ECRG4 PLD1 SLC14A1 ABCG1 LRG1 LPIN1 THEMIS SUOX TSPAN6 TSPAN2 ACAA2 LILRB2 TTLL4 ENTREP1 LGALS2 TMEM132B PPP2R2C CCR7 HLA-DQB1 COL17A1 ACADM BARD1 ADAMDEC1 PARD3 IL7R ACOX2 AGTRAP C1QC COTL1 NPL GDPD3 CALHM6 COL5A2 CERS6 CCR2 CCL13 PLAC9 ACAT2 CFTR GZMH KLK13 SPRR3 FMO2 HOXB3 CD200 ACSM3 MYL1 TRERF1 CADM3 ERO1A ENO1 DNAH17 COL8A1 ACKR4 DUSP16 BHLHE22 PLLP SPIDR LTF KRT6A ITK MINDY2 KRT27 EPB41L4B CHIT1 KCNJ15 PLAAT3 CCDC80 C3orf70 C6orf132 KRT2 IRF1 MPEG1 MEST SUSD4 SERPINA3 IGIP APOBEC3B SLC30A1 IGSF6 SERPINB3 BMP2 JDP2 APCDD1 CD274 CRABP1 MXD1 S100A10 ALDH1A3 SLC26A9 SERPINB4 SYNPO2 TLCD2 LYVE1 TMEM91 SOX7 GABRA4 ECHDC2 PTPN21 ZNF404 CLEC12B ALOX15B ZC2HC1A PHACTR3 EGR2 LY6E TMPRSS11D HLA-DPA1 TMPRSS11E CCL19 MAF GBP6 EN1 IGFL2 PM20D1 CD53 PPIF IKZF2 ANXA1 MYH11 GPX3 ANKRD42 CDKL2 FZD5 CYP3A5 AGR3 SMURF2 WFDC2 LHX2 C1QTNF12 TPM1 AK7 ST6GALNAC4 SREBF1 LAMB4 P2RX7 RARRES1 CCL17 ARHGAP5 HK2 S100P HMGCR SERPINE2 GUCY1A2 SLC2A13 ACTG2 MATCAP2 LIPG SNX2 PCTP GPR65 RPTN SELL HBEGF AGPAT1 SPOCK2 PTN TXNL4B STAR NADK SPRR2B RNASET2 SH3BP2 BTNL9 CHI3L1 FGFBP2 ANGPTL4 C3orf80 GLUL C1QB DLG2 ANKRD33B ACOT4 FAXDC2 MS4A4A DSC1 SLCO5A1 SNX20 NAB1 ITGB2 TNFRSF19 PLA1A NRXN3 OTUD1 PPBP PLIN2 PADI4 ALAS1 SEC14L4 CTSV GZMK STAT1 ACTN1 MYOT SNTB1 SASH3 STMN2 PLAC8 UBIAD1 CYP1B1 OSR1 ESRRG EFHC2 MYOZ1 FSTL1 ADRB2 PIEZO2 SLC12A2 DTX4 UGT8 SLITRK6 PTGS1 INPP4B NUS1 CEMIP FAM169A LCE3D RTP4 ACLY SLC46A3 PRLR TBX3 FCER1G FDFT1 DIRAS2 TMEM135 IL20RB KLRG2 RAPGEF4 MOXD1 LYZ VASH2 ACP3 CD163L1 CNDP1 NAMPT HLA-DMA TRIM10 SLC19A3 CD163 SLC12A8 TLR2 TDRD12 C16orf54 GPR183 PRR15L KLF5 ANKRD50 LRFN5 FASN CD8A F3 SH3RF2 MYH2 COBL IL26 SCGB1D2 HCLS1 BBOX1 OPRPN PAMR1 IGFBP5 CXCL10 FRMD4A CHP2 CFAP251 C1QTNF7 GATA3 CYFIP2 PIK3AP1 SLAMF1 SOX5 FRMD3 BCHE TMEM176B ARFGEF3 MS4A7 CHI3L2 SNX24 EFNA5 PAPLN KCNN4 DHCR7 SNX10 S100A12 TMEM107 CLEC7A TMEM43 SLC22A15 SPRY1 ENO3 C1QTNF3 APOL6 NGEF IRF8 UST JAK3 HLA-DRA KMT2A PITX2 FA2H PLAC1 WDR72 NREP TIMP4 ACSS3 FBXO32 ARG2 GRB14 IFI44 PIP SYT8 PRXL2A PAPPA ENPP5 XAF1 LCORL COL3A1 EGFL6 IFI27 BID KRT75 MMP9 TOX C5orf46 MAPT SLC25A18 THSD4 CCR5 FNDC1 GZMB NETO2 CD14 DNASE1L2 ALOX5AP KRT16 MX1 STEAP1B CCL27 SLC51A ATP6V1C2 GADD45G SOX2 POU3F1 KLRB1 PECR SORD NPR3 ULK4 HYAL4 C1orf21 CYP4F2 MYBPC2 ANKDD1A GSTT2 FBP2 DUSP1 LONRF1 MAML2 CCL4 LDHD COCH CPA4 SH3TC1 CNKSR3 SLC60A1 ROPN1B POU2AF1 GATA6 SLPI COL1A1 NABP1 CDK5RAP1 IGLL5 CLSTN3 CTSB PGAP1 FMO3 DRC9 SLN PCP4L1 SCGB2A1 APOL3 GBA2 POF1B WIF1 RNF180 LAMA3 EHF C14orf132 CCND1 KPNA2 PLEK HILPDA CD96 ORAI1 KLK6 HMGCS1 CCL8 KLHDC10 TNFRSF10B CLDN23 SLC38A4 AGPAT3 SPARC ISG20 SPRR1B SIK1 KNSTRN LAPTM5 IL36G HOXC9 C9orf152 DST WDR47 SCCPDH CALML3 AKR1B10 WNT2B FBP1 VCAN PSPH ALDH3B2 MAP1B FLT1 BEAN1 EFEMP1 ACAA1 PNLIPRP3 DKK2 IDH1 KISS1R FAT2 HEY2 PKP2 PKP1 SCGB3A1 CLMP TSPAN8 KRTAP19-3 ZNF589 KLHL6 HYCC1 ACO1 PTPN13 TTC39B H1-2 GBP5 LFNG SAMSN1 DNAJB4 C1QTNF2 ITGAL IL12RB1 PARVB MOCS1 LCK SRGAP2C CCL18 PTPN14 SPNS2 MMP16 CTSS SMPD3 CYP2R1 LIMCH1 RASSF6 TM7SF2 TRPM8 NSDHL NDP FOXQ1 MAL ECHDC1 SH2D1A GREM2 SH3PXD2A CD3D TNFSF13B GPR155 IFNLR1 TCN1 C3 GDA TFEC ACSBG1 SLC15A1 CFB CNKSR2 SLITRK4 ABHD2 EMX2 ACTB PCDH7 NCOR2 COL1A2 MRPS25 PAIP2B MSRB3 TLCD1 KCNJ13 ADGRG2 ACP5 EML1 SLAMF7 CHRM3 GAL3ST4 NLRC3 RGS5 CHP1 LTB SLC7A5 KRTAP19-1 AIM2 ST8SIA4 ADGRD1 KRTAP3-1 SLC25A34 TYMP HLA-DPB1 BCAR3 HOXC10 TMPRSS4 OLAH SLC30A10 CD48 SLC8A1 TRAT1 KCNK7 C1orf162 ALDH1L1 CEP350 CAB39L HOXA10 SP8 KIF2A NFAT5 PFKFB4 MMP28 TMT1B RIPOR3 SMCO4 ARL4D PBX3 KLC3 MOGAT1 BCKDHB MYCN JCHAIN FOS TBX5 ARHGAP25 NCALD PCDHB6 AJUBA EVI2B HERC6 EPSTI1 MMP12 KRTAP8-1 TENT5A DDO ADAMTS15 HACL1 CERS3 RGS9BP LPCAT3 MYCL KRTAP1-3 TAFA5 TKT ZNF117 CALHM5 KRT79 ZNF652 SLC27A2 IKZF1 RGS2 LGALS3BP ADAMTS5 S100A7 DUSP6 ERBB4 CCN4 ACP1 IGH AQP5 BIRC3 SEL1L3 PGRMC1 CALN1 PRELID2 TPPP BMPR1B STIP1 KLF4 CDH4 CRIP1 NR1H3 ACADL ELOVL5 PDSS1 CSRP3 LCP2 CD36 ISL1 RRAGD RAB27A MMP3 ZNF704 NAP1L3 SLC5A6 LYPD6B DACH1 DCD PCP4 SOX6 ELAVL2 MSMO1 SSBP2 ACER3 MGAT4A P2RY10 RAB15 EMILIN3 AHNAK INSYN1 ADAMTSL3 AKAP19 FCGR3B CECR2 OAS2 GAN BRI3BP

Column: 41540_2025_498_MOESM2_ESM.xlsx-PhyR-Gene_symbol
Genes (1649): FHOD3 PGAP1 SLAMF1 BST2 BCHE CCL28 IFI44L CDK6 HSD17B2 HS6ST2 MOGAT2 ITGB2 CSF2RA GK PKLR ANO1 CTSS WNT4 CLDN10 SRXN1 TXNL4B HTR3A BHLHE22 PTPN22 ACO1 KLHL28 KBTBD6 ACAT2 ACAA2 PPM1K SETD2 GZMH ARFGEF3 RNF130 OLFM4 PTAFR PRIMA1 NHLH2 ACP1 ROPN1B EFEMP1 GPR155 IRS2 C6orf132 MCC CCL2 SC5D SLC25A11 PRSS27 GSTA3 NPL SENP2 F2RL1 GJB2 OTUD1 COBL JAK3 MPPED2 DDX3Y CCN1 ACOX2 LRRC2 SPRR2G ATP2B1 SH3RF2 ADGRG2 C9orf152 LTF FOXP2 DUSP6 PDXK PGBD5 TDRD12 PAPLN SPRY2 TLR8 OLFML3 CD52 SOX5 NCOR2 MERTK MSMB ABI3BP HLF SLC6A14 GPR15LG SERPINB7 RGS7BP RNF183 ZNF568 LY9 PLEKHA6 EIF3M PPP1R1A IKZF3 KCNA3 DCN IL1B FOXQ1 CA6 RBM24 SYT17 USP9Y RNF213 TRIM55 ACSS3 IL15 DGAT2 CHN1 FHL1 TCERG1L AADACL2 CLEC12B ZBED2 PLAAT1 NEK6 GNAI1 MPEG1 MFAP5 TLCD4 MECR IL17A TDO2 CRABP2 CXCL8 FKBP11 CRIP1 SRPX2 DPP6 EDIL3 TRPM8 LAPTM5 RBMS3 SLC25A18 PADI1 SLC15A1 FOS CCND1 NYNRIN KLHDC7B AGR3 WNT2B ARID1B MT1E TLCD3A RABGAP1L PRUNE2 CSF2RB MMP12 RAB15 HES5 KRT6B ERO1A AIM2 SRD5A3 CST3 CLDN8 MFSD2A NDNF P2RY8 IGFBP6 HLA-DRA CYFIP2 WFDC12 DIP2C GPR183 PITPNM3 TNFRSF17 NCOA7 RFTN1 SAMD4A C1QTNF3 KPNA2 BHMT2 IDI1 SFMBT2 ACADL TMEM237 KIF2A KCNJ15 SNX10 APOC1 CFB OGFOD1 PTGS1 MOGAT1 GATA6 EWSR1 CUL3 EMX2 CD8A G6PD GREM1 CHI3L2 BBS7 SLC38A4 MAPT LIPG IRF1 PAX5 NPY1R EPB41L4B GIPC2 SLC22A15 MGST1 RNASE4 TAGLN3 EIF1AX HILPDA CD163L1 MX1 SELE MKNK1 TST KRT77 TSC22D1 PXMP2 MEDAG KIT NR3C1 PPP1R1B MELTF SNTB1 SCG2 KANSL1L PHLDB3 SLC1A6 PNPLA3 TRERF1 TMC5 POU3F1 KRTAP4-8 IGSF6 GPR65 LFNG PLA2G7 ZNF404 KLK10 CHRDL1 HEATR4 PLEKHF2 LAMA3 FABP4 IGFBP2 LINGO2 WEE1 TSPAN8 GPX2 SOX7 MLXIP IFT38 PON3 SMURF2 NFAT5 ADAM28 IRF8 NLRX1 SLC8A1 PDE4DIP RHOBTB3 SULT1E1 ITK TPM2 HPSE THBD NECTIN4 CNTN4 ZBTB24 IL4R RERGL BDH1 NUAK1 IKZF1 CLEC7A TMED5 GDPD3 MATCAP2 SH3D19 ACSM3 ARHGAP25 IFNLR1 TPD52L1 LNPEP HNRNPU TMEM97 FNIP2 SEL1L3 CRNN XAF1 ACP3 BPTF SPON1 AGAP1 ADGRF4 ATG9B TIGAR IVD LMO4 UBE2QL1 BIRC3 LPCAT3 SLAMF7 TCEAL2 SH3BP4 ST6GALNAC4 ADAMTS18 CTNNAL1 UTY LLPH IGK ECHDC2 SLC26A9 TULP4 SCEL RHOU LPIN1 CD3G FGR ECHDC1 FABP6 SLC30A9 MYH11 TM7SF2 SERPINA3 EPCAM APOBEC3B HGD SLC40A1 RELL1 NEFL FKBP7 HOXC9 HSPA2 OMD RGS5 ITPRIPL2 SACK1B ADH1B VPS8 EMP1 KDELR3 C16orf54 IGSF10 P2RY10 TRIM7 PRG4 KDM5D POF1B BAG2 PIK3AP1 PDSS1 PIPOX PDGFD FBLN1 GPM6B MTG2 BMP2 LIN7B CALHM5 CNN1 RSRP1 RBP1 NGEF CLDN1 RAC2 RGS2 HLA-DQB1 CECR2 C3orf70 FGF13 AKR1B10 GPRIN2 PTPN21 SOX9 CXCR6 ACSBG1 FBP1 CCNA1 GPT2 LAMP3 ZC3H14 CYP4X1 P2RX7 RRAGD PARD3B KRT4 MECOM SCN7A ADA2 S100A12 NR1D2 PURA BRI3BP SPTBN1 ZFP36L1 PLEK FSTL1 TMPRSS11E NSG1 SNX1 SUSD4 CSTB UNC5B SCRG1 HOXB7 SP140L GATA3 TENT5C HBB IL21R SLC41A1 CDH26 KLK13 SLC44A1 ETV7 CADM3 PLAT GBP6 DSEL SLC2A3 CHIT1 CPA4 RHCG PEG10 PID1 PPP2R3A ISL1 TMEM176B MICAL2 DNMBP DAPK2 SOAT1 IL17D UBE2S APOL6 PCP4 BDH2 CD3D SERPINA12 CCR2 AS3MT RCAN2 SKAP2 ARHGEF26 SGCG TACC2 CFAP251 ELAPOR2 ACSS2 SPRR1B FDFT1 NEGR1 CDHR1 WIF1 PCDHB16 IFI27 BCL2 CRY2 TGFB2 TTC39B GABRA4 STMN2 DUSP16 KLC3 PLAC1 BMPR1B SNCA ASPA CCL4 REEP6 TMEM132B PPP1R9A F3 SAR1B TCN1 MLLT10 SPP1 PRDM11 SPNS2 BCL2A1 ZC2HC1A GOT1 PLXNA4 SLIT2 ATP6V1C2 SMCO4 GZMB ADAM12 SYPL2 S100A7 ZBTB20 INPP5A LAMC2 PAMR1 KCNK7 GM2A ARSF ADTRP CTSV MTURN CALN1 EVI2B PADI4 KRTAP9-3 NTS PER2 SPIDR CHRM3 HYAL4 CEACAM7 DOCK8 SP8 ATP6V1B2 ZNF652 AFF3 ACTR3 CYBRD1 KRT31 ACSL1 WNT2 GOSR2 PARD3 CHP2 MUC1 PRKAA2 INSIG1 CARD6 CX3CR1 CCL27 C1orf122 PGRMC1 LAT SH3BP2 SACK1A BCL2L10 LIFR GBP1 ANKRD33B FASN SMPD3 ZIC1 MINDY2 MSRB1 SH2D1A CYBA CYP39A1 AWAT1 CYP27A1 FOXG1 ANKDD1A PMVK KLF9 ADIPOQ STXBP6 HOXA4 SERPINE2 APCDD1 MME TPD52 UBE2I GSR RGS1 RTP4 BCL11B SLAMF8 DTNA STEAP1B FOXE1 HPGDS CCL17 EIF1AY PIK3R3 DIXDC1 PRKCB FA2H TCEAL7 PAIP2B ACSL3 PLP1 CMBL BCKDHB PTPRC HOXA5 ANXA1 MYH3 TIMP4 SCGB2A1 TSPYL5 PLIN5 ENPP5 HAS3 PRKCQ ARHGAP28 GK5 TAFA5 ST6GALNAC1 PSMB9 TLR7 VCAM1 LONRF1 SLC25A35 RAI14 PDE6A IL7 NAP1L3 FOXN3 CXCL9 EOMES PDZK1 LAMTOR4 MAP3K1 ERVMER34-1 TENT5B N4BP2L2 CEMIP NABP1 DDHD1 THEMIS PXMP4 RGS9BP PEX3 ELOVL5 TXNL1 FOXC1 GALK2 PPARGC1B CYP3A5 FBP2 ENTREP1 DCUN1D5 ACAD8 NOVA1 SNX24 THRSP NANOS1 CARD18 MSMO1 PTPRE SEC14L4 ZFY OAS2 KDM6A ETFDH NPR3 SOX8 GAP43 PPARG ZNF589 GATAD2B CD96 DHRS9 EPHB6 NAP1L2 CHI3L1 ABCF2 DHCR7 SORBS2 ADRB1 PRELID2 CTSB IFNG PFKFB4 ADGRL3 LCK UBR4 ZNF440 CYP2J2 TYMP PIR CERS6 CAMK2N1 VNN1 NADK GDA CHIC1 ACER3 ZNF254 HYKK RECK APOL1 PERP COL3A1 HNRNPR GPRC5A RSL1D1 SPRR4 CNDP1 CDON SLITRK6 MAGI1 ECH1 DNAJC6 BCAT2 ANK2 PLEKHA5 DIO2 HSD11B2 SLCO4C1 ZXDB PRR15L TLCD2 F5 MTHFD1 KRTAP9-9 SHC4 PGD ZNF91 SPRR3 POU2F3 PNP F10 TBX3 C1QA GPX3 ICAM3 AURKA SRGN CXCL13 KRT18 TMEM135 RAI2 BID SORCS1 PLCB4 PNLDC1 CCNB1 MXD1 RPTN IRAK3 RDH16 C19orf33 STAR COLEC12 JAML SLC12A8 CNKSR2 PTPRS ALDH1A3 DEGS1 PDHA1 GCLM HBEGF BTC TMEM43 SGSM1 MS4A1 PDGFC AQP5 COL8A1 GALNT16 PVRIG PPP1R14A ADGRD1 EXPH5 FCER1G NOCT GUCY2C GLMP FRMD3 SENP6 SERPINB2 APMAP SRI IDH2 GBP4 DACH1 RUBCNL RAPGEFL1 RORA CD1B TNNI2 CPEB3 ZNF677 DCT LZTFL1 ACKR3 WNT7B RPS6KA6 DOK4 TIMP3 SYBU NPTX2 LRP8 LOX AGPAT3 MMP27 PECR ARHGAP29 UST SYNPO2 GSTM3 FIBIN CYP4F2 EML6 GPR171 STAT1 RAB31 PDGFRA BBOX1 LAX1 HMGCR CHCHD10 RASSF4 ADRB2 ANG VWF ETS2 SCGB2A2 MYCL CLDN23 BARD1 ID4 RHOB ELAPOR1 ABHD5 XG PPP2R2C NR3C2 CFH PLXNA2 MC5R POU2AF1 ETHE1 HOXC6 GDPD2 KLF5 REPS2 OAS1 HLA-DOB CFTR TRIM35 SLC38A1 EHF IL20RB CHRNA9 C1QTNF7 GBA2 TOM1L2 SLC5A6 JCHAIN CCL21 ARPC1B SNX20 SCARA3 HUNK HOXC4 KLRG2 DNASE1L2 PLIN2 PPP4R3B S100A8 CALHM6 HS3ST3A1 ADAMTSL3 TFRC ANKRD50 GAN CNDP2 PCDH7 HERC6 CDH19 LRRN4CL PRLR C17orf100 ROS1 ZNF703 LDHD NAV3 TTLL4 DLX3 SCML4 CD163 CD36 DBN1 CDK5RAP1 SERPINB13 GTSE1 CD55 GRHL1 CFAP300 SSBP2 ZNF366 SCARA5 PDK3 HSPB3 FGFR3 PPP1R16B EML1 AKAP12 ABRAXAS1 ARHGEF12 AKR1A1 KRT16 CSPG5 PTGIS CALB2 SAMSN1 DCD CDC73 PLAC9 PCM1 BRD10 KLHL6 CAMSAP3 NSDHL CD247 RBM47 ACADVL PDZK1IP1 SLC31A1 BAMBI PYHIN1 ZC3H12D SPTAN1 ZNF256 MET PARD6G PCTP SLC30A10 SPEN PADI2 TMPRSS11D KNSTRN PCOLCE2 PRELP FBXW7 PLAGL1 SRGAP2C EDN3 ISG20 TPPP3 C8orf48 TFEC PTPRO UBN2 TEF SPAG4 RGS18 EIF5A2 SACK1C MT1X STXBP5 TGFBI NR2E1 SASH3 H1-2 HOXC10 SFRP1 LY6E AJUBA UPK1A SELL JAG1 MMP28 ADAMTS15 IL37 CACNB2 TAGLN CCL20 CEACAM1 ULK4 IFI44 GLDC PCDH17 HLCS SMIM7 NEBL UCP2 MAP1B CMTM7 SMARCE1 SRD5A1 DAAM1 PRSS23 IL10RA DSC2 C1QTNF12 ARHGAP9 SERTM1 SDC2 XDH GAS1 AXDND1 PC DKK2 HRCT1 MBNL3 RAB3IP RHOH PI16 TRIL RAB23 XK TCF4 TULP3 SLC51A GPSM2 C3orf80 LYVE1 SERPINB4 CILP GLRX CXCL11 FZD1 DMD TNFSF8 HCLS1 NR1H3 TNFSF13B IGLL5 CEP350 TAC1 ARHGAP5 CRABP1 SERPINB9 GATD3 CD48 SCGB3A1 HOXA6 ADH6 CDH12 TRHDE MYADM SOX6 TMEM63C CD53 RFX2 EGFL6 ZNF117 F2R ESRRG KRT79 HOXA3 IL26 PHYHIP RAB3B GABRP CENPU MZB1 AGTR1 IRS4 GSN LTB SLC1A2 KLK6 CD200R1 FAXDC2 SEMA3E NBDY DYNLRB2 TBX15 SLC47A1 KBTBD11 C7 MEF2A WWC1 PLN ACOT4 IFI6 SGCE SAMD9 TNFSF15 SH3PXD2A CD27 ACP6 RFC1 TREM2 NRTN FZD10 ENO1 ANOS1 APOBEC3G TNFRSF21 GZMK GZMA HLA-DMA SGPP2 CD83 MUC7 PLD1 S100A9 PAPPA SLCO3A1 IL12RB1 PPP1R14C CCDC80 APBA1 PLAC8 RNF180 ANK3 CPT2 OSR1 NFE2L3 DIRAS3 P4HA2 P3H2 LCN2 METTL21A NRXN3 KCNN4 HAO2 UGT8 HSF2 GOLGA8A DORIP1 C14orf132 ANGPTL4 FH FUT2 SCGB1D2 NLGN4Y HSD3B1 PPOX CSRP2 PBX3 UQCRC2 HEY2 SCD5 VASH2 SYT8 DNAH17 NPTX1 MPP7 CRACD IGFBP5 ACVR1C ADAMTS5 DERL1 DNAJB4 PCP4L1 NLRC3 TMPRSS4 CXCL1 SPOCK2 INSYN1 KLF4 DHRS2 OSBPL6 CKB AIFM1 FDPS ZNF571 ITPR2 IL7R PTN SAMM50 CREBRF ZFPM2 CTH VAPA PARP14 GRIN2A DMXL2 BIN2 PIP CEACAM6 OLAH PM20D1 WDSUB1 WDR47 MGP PAK6 ERP44 TENM1 LIMCH1 DSC1 KCNK5 COL6A5 DLG2 CTLA4 SLC12A2 MSX2 FZD5 SCCPDH RBP4 C1QTNF2 PI3 PTPN3 OASL LYZ GSTO2 NETO2 SLC37A2 TF DERL3 CYB5A RAD51B FADS2 C8orf88 MATN4 ELAVL2 HMOX1 SHANK2 KLRB1 LGALS3BP HMGCS1 ZSCAN18 TSPAN6 ALOX15B ARMCX4 FMO2 LPAR1 SNRK KBTBD7 TMEM47 RBM18 ABLIM2 FCHSD1 GAL GAL3ST4 NQO1 WNT5B CLMP ARG1 PKP1 FCGR3B MS4A4A C1orf21 TBC1D8B MS4A6A BCAR3 ADAMDEC1 ITPRID2 ZFAND5 C1QB FRMD4A KIF20A CD2 MPZL1 SCIN PTGFR ARHGEF10 WSB1 CXCL10 SYNE1 ARRDC4 SNX2 TIPARP SLC25A33 PTPN13 MAML2 CIDEA TMEM91 ME1 CADM1 PPP1R3C CAP2 ACLY NQO2 KIF21A GLUL DNAH8 LRFN5 RALGDS MMP1 CST7 TMBIM6 EPDR1 FREM2 RPS24 MOXD1 HOXB2 TMEM107 OGN FCRL5 ADCY8 UTP25 GSTT2 CLDND1 SLC16A6 PTPN14 BPY2 SYNPR INHBA SUOX MOCS1 PSPH RUFY3 KLF12 ZNF57 TNFRSF1B KRTAP4-5 NUS1 CMPK2 COL17A1 PRICKLE2 ANGPTL1 RHPN2 HOXA7 CUX2 MYRFL KDM5A IL38 KIAA0513 PLAAT3 C5orf46 CSTPP1 PCCB PEG3 TET2 SLC19A3 LEP RRM2 LDLRAD3 FABP7 CIMAP1C GPM6A ACTG2 CYP4F8 EDN1 MYL9 SLC60A1 OLFML1 MOCOS TNFRSF10B SLC38A2 HYCC1 NPY5R DNASE1L3 NOP16 CD24 FGL2 LCP1 EPHB1 RELN CHST11 LRRC17 CD84 TRIM22 ERBB4 RAPGEF4 PLLP DYNC1I1 SIK1 TMEM213 NECTIN3 RPS4Y1 SLC2A13 IFITM1 ALAS1 GRB14 GUCY1A2 SLC30A1 TRAF3IP3 MID2 SLAIN2 C1QC CALML3 MSX1 BZW1 FAR2 ACKR4 ATP2A3 KCTD15 ADRA1A LCE3D CACNB4 LNX1 ELOVL3 ZNF658 TPPP SUGT1 CAVIN1 CHL1 MRAP LPP SPRY1 NBEA MAMDC2 LRG1 PNPLA4 LGALSL CYTL1 MMP16 GPD1 CERS3 SERPINA1 PPM1H MMP3 SLC44A3 ORAI1 NEXMIF MMP9 AGTRAP FITM2 DRC9 CRTAM MLIP MRPS25 HK2 SCD HACL1 SLC14A1 LYPD6B PGCKA1 ZNF706 CNGA1 NFIC CCN5 CYBB ST8SIA4 TBX5 CORO1A HOXA10 ZNF667 CBX3 ZNF395 DTX4 ZDHHC2 PIEZO2 CCL19 PMP2 RGS4 CCR5 SH3TC1 TLR2 HOXB3 C3orf52 GBP5 TNMD PHACTR3 DOK7 KIF13A DUSP1 NTRK2 GREM2 ACAA1 CRAT IRF9 GPD2 CFLAR BGN IL36G SPRR1A TNNT1 LSAMP EID3 ELL3 TENT5A CTSC ACSL5 ADGRG7 RARRES1 MEGF10 KRT6A DLX4 TIGD7 ZC2HC1B ID1 LRP4 LGR5 ARG2 SGK2 TRAT1 KPLCE CAB39L IDO1 CTDSPL2 AKAP19 ATP12A COTL1 NDP SPRR2B TRPM4 ZNF704 CHRNA3 ALDH1A1 CCR7 CCL8 ABCC4 ANGPTL7 HOXA1 FBXO32 PLIN1 EFHC2 PITX1 SOCS3 NDFIP2 S100A2 ATP13A5 POSTN TSC22D3 SLC25A34 IDH1 RASSF9 PARP9 WDR72 RASSF6 WFDC3 MYH14 LCE1E ACP5 AREG PXDN RRAD MLF1 TSPAN2 GALNT12 AAMDC CDKL2 NAB1 SERPINB3 CXCR4 C1orf162 PAK3 AGPAT1 BTBD16 ITGAL CCL18 SLC18A2 RIMBP2 EPSTI1 EPB41L5 CRISPLD1 ROPN1 PPIF RAB27A ALOX5AP GPR158 ASAP2 TMC8 KRTAP3-2 MAL PDLIM3 CUX1 ACTN1 LVRN ANKFN1 KRT33B MYOCD TLCD1 ADIRF AMDHD1 UBIAD1 SGCB EPPK1 MIA TNFRSF19 SLC46A3 SNX31 LAMB4 CD200 PCDHB6 PNLIPRP3 IL27RA TKT CIB1 ARFIP1 CSGALNACT1 HLA-DPA1 BEX5 AHNAK SYN2 WNT5A CXCL6 FPR3 TMEM255A NKG7 KYNU DST GPR18 KY LGALS2 KRT33A MS4A7 CYP26B1 TMEM108 LILRB2 IGH COX7A1 KAT6A CCL5 MICB NHSL1 CD274 PIK3C3 NAMPT CDK14 BAG1 EFHD2 EBP FUT3 BEAN1 POU3F3 ADCY2 SLC13A2 RIPOR3 RDH11 KCNJ13 FOSL2 DDO KCNMB4 AGR2 DIRAS2 TMEM165 ABCA4 MMP7 SORBS1 OLA1 NEXN RFESD OTUB2 EFNA5 AK7 PTGDS ACADM PDGFA NCALD SYNM LPXN PDGFRL MYOM2 FMO3 CLSTN3 TMT1B PDCD4 DUSP4 ZHX2 EGR2 KCTD4 AHNAK2 SPINK1 EN1 JDP2 MAF LCP2 ADSS1 SPAG16 FYB1 CRACR2A RASAL2 CXCL14 S100A7A PKIA KRT19 FGFBP2 PEX11A PRRG3 ADAM19 FLT1 ABCA8 IL13RA1 JAKMIP2 SDC4 GK3 UPB1 FGFR2 KRT40 NFIX
